Source: Rummagene, which extracts columns of genes from supplementary tables. Genes are given as human symbols even where the study used another organism, and not in the table's order.

Genes (10): EGF, EIF4E, HDC, IGF1, PTGS1, RELA, RSL1D1, SIK1, SNCA, ZNF410
Column: jir-17-3259.nxml-Table_2-Protein

Paper: PMC11127656
